Paper: PMC10896340
Gene lists read by software from the paper's tables and supplementary files (Rummagene). Names were converted to human gene symbols, whatever the organism studied; row order is not kept.

Column: NIHPP2024.02.05.577363v1-supplement-1.pdf-8-Gene
Genes (7): POLR3B, RNF43, SCRIB, ABCA9, MYH9, APC2, RB1

Column: NIHPP2024.02.05.577363v1-supplement-1.pdf-9-SUPP_TABLE_S4
Genes (79): TRMT61B, RTCB, GATC, TRPT1, METTL6, TRMT5, HARS2, HARS1, XPO5, RARS1, FARSB, ELP6, TSLIG2, AARS2, METTL1, KARS1, OSGEP, WARS1, VARS2, VARS1, NARS1, YRDC, CARS2, TRMT61A, TSEN34, SARS1, TRMT2B, IARS2, DARS2, NSUN2, YARS2, FARSA, TRMT6, MARS2, IARS1, FTSJ1, QARS1, TRMT10B, TRMT10A, RTRAF, MARS1, GATB, METTL8, TRIT1, LARS1, ELP2, TSEN54, WDR4, QRSL1, TP53RK, MPST, ELP5, ELP1, TRMT1L, TRMT10C, QTRT1, CTU1, TRMT2A, THADA, TRMT1, METTL2B, FARS2, PUS7, THUMPD1, METTL2A, SARS2, DARS1, XPOT, EARS2, LARS2, LAGE3, TSEN2, TRMT13, THUMPD3, ALKBH1, TARS2, GON7, QTRT2, ADAT3

Column: NIHPP2024.02.05.577363v1-supplement-1.pdf-10-SSB
Genes (28): CARS1, TRMT11, TPRKB, ELP4, WDR6, CNP, DALRD3, TRNT1, NARS2, GARS1, ADAT1, CTU2, TRMT112, REXO1, YARS1, EPRS1, TSEN15, ALKBH8, WARS2, TARS1, AARS1, PUS3, NAT10, RARS2, ANGEL2, REXO2, ELP3, TYW2

Column: NIHPP2024.02.05.577363v1-supplement-1.pdf-11-SUPP_TABLE_S5
Genes (39): GTF3C1, POLR1C, GTF3A, POLR3H, SNAPC1, MAX, GTF3C2, TOP1, TBP, POLR3GL, POLR1D, SNAPC4, ZNF143, BRCA1, MAP3K3, POU2F1, NFIC, GTF3C6, POLR3A, GTF3C3, SNAPC5, NFIX, SNAPC3, TP53, BDP1, POLR3B, BRF2, GTF3C4, RB1, NFIB, POLR3G, BRF1, MYC, TERT, GTF3C5, SNAPC2, MAF1, POLR3F, NFIA

Column: NIHPP2024.02.05.577363v1-supplement-1.pdf-12-Target
Genes (6): POLR3E, HPRT1, BRF1, POLR3F, POLR3B, POLR3A
